Paper: PMC8557564
Gene lists read by software from the paper's tables and supplementary files (Rummagene). Names were converted to human gene symbols, whatever the organism studied; row order is not kept.

Column: 12864_2021_8065_MOESM4_ESM.xlsx-Sheet_1-Unnamed_1
Caption: 12,056 genes were evaluated for differential exon usage. As a result, a total of 1,7**4**  Additional file 4. Significant Genes DEU.xlsx: Summary of significant genes detected in the differential exon usage analysis
Genes (1251): ATP1A2, WDR44, THOC2, LRRC14B, PLOD2, R3HDM4, PGGHG, KLF4, DMXL1, EXTL2, PANK2, CTTN, ECSCR, HM13, UFD1, ANKRD44, ZC3H3, VPS4A, FBXO38, MOCS2, LIPT1, PLBD1, AMOT, KDM4C, CPT1A, SPOPL, SBF1, SOX18, LAS1L, SLC25A36, ABCC8, DMTF1, MEGF10, BLTP3B, HIBADH, SORL1, TMEM214, MICAL2, CAVIN4, MTARC2, FAM193A, PRKD3, REXO1, TUBA3E, ATP7B, HDAC4, DHX8, ZNFX1, ANKIB1, RSPH3, ENPEP, ANKS6, MYOZ1, AAK1, ORC3, CD99, SLC25A17, MYH7, ZFHX2, IPO5, MR1, ATM, CD200R1L, ETFRF1, GLB1L, CERS1, CHODL, NLRC5, NSD2, PLA2G4B, TNPO3, PLXNA4, BRWD3, RCN1, RASA1, EMC10, FBXL3, TMEM86A, NFRKB, SRSF10, LGR4, CDH3, TLN2, SYNE1, MSI2, CCDC38, RAPGEF5, SLC27A1, ANGPTL1, CAPZA1, CNN1, ADGRL2, TENM4, SLC52A2, LRRC40, DHRS7C, TMOD1, GGA3, HSD17B1, PEG3, BICRA, TCEA3, SLC35F5, DHRS7B, MON2, ARHGEF40, CRNKL1, CCNYL1, ENTPD2, SEC24D, PUS10, HCK, MACF1, GRK3, CNOT6, ARVCF, EMCN, TANK, XPO1, BORA, PI15, RMP64, PTBP3, MRPS9, KLHL13, CD81, DENND3, PARP4, PLXNB2, LAMA4, FRAS1, POLR2I, ATP6AP1, ATG2A, FASN, CECR2, TBC1D22A, NT5C3A, CD101, CNOT1, MAP3K10, RAD9A, SOS2, EN1, CTNND1, MRC1, ARAP3, KMT2D, VWA8, NAA15, GLMN, UTP11, CCNE2, ATP1B1, NIPAL4, SLC39A10, TMX3, ADAMTS20, MAP2K6, ZYX, CBS, ANKRD27, LRRC45, BNC2, TSC22D3, SAV1, SFPQ, RFC1, LIN52, NECAP2, HECW2, FARP2, PDHX, CLK4, LYPD1, ATP6V1A, TSPAN6, POLK, CSTF2, ABTB2, ATAD3A, UQCRB, CIZ1, PCM1, EDEM3, ZDHHC12, PFDN4, KANSL3, MPRIP, RPL35, EIF4G1, ATP13A3, MTMR2, SEPSECS, NCOR2, COL4A5, ASAP1, AP1M1, RAPH1, PHIP, CD69, ST3GAL4, EYA1, AKNA, PDGFD, TCEA1, KHSRP, FSD1L, TANC1, TPO, PEX5, IWS1, DEDD, SLC25A46, MTHFD1, PKN2, HARS2, RAB28, HR, PFKM, EXOSC10, FAM3C, KIRREL1, LARP4, IDUA, DOCK7, MRPS22, RTEL1, ARHGAP21, APEX1, ZEB1, FBXO10, CHD8, C8G, HSPG2, MYO9B, ANXA1, PHF21A, MPP1, PLA2G6, STRADB, TRAPPC10, CELSR2, PYGM, BRAF, NVL, TMEM161A, ARFIP2, THBS4, SASS6, FMNL2, HEYL, GANAB, SCN4A, KCNK6, NDUFV3, NEDD4, ADGRL4, CEP290, WDFY2, STRIP2, USP34, C2CD5, CDCA2, SLC41A1, TOPBP1, RBM28, ASCC3, SCYL3, TTC7B, PDE7B, SMC4, PPP5C, SLC4A2, MAPK1, PIGF, PUSL1, NAA20, TIE1, TKFC, TMEM222, NAMPT, GORAB, PLEKHA4, LYNX1, DNAJC7, NAA25, DPP7, ALKBH1, MFN1, RBM18, HBS1L, ACTC1, WDR59, CACNA1S, OSGEPL1, CCT5, TMEM120B, NOB1, ING5, ATP13A2, STYXL2, COL4A3, HMBOX1, LRRCC1, GDPD5, DDOST, EMILIN1, TAB2, LAMA2, BBS7, MAP3K9, SLC2A9, HELB, PLRG1, EPRS1, VWA3B, DOCK11, GSE1, MVD, NQO1, OMA1, KARS1, CDR2L, ZNF366, MMP14, COL3A1, DDX19B, RPTOR, DNASE1L1, ACAD11, EXOSC2, GSTM3, TMEM63A, SCML1, ASPSCR1, MLLT10, CD44, GPAA1, NDUFB9, DCBLD2, LDHB, PPP1CB, RASA2, HMG20B, SLC8B1, MPHOSPH9, EPB41L4B, DNAJB14, MTSS2, ANKZF1, USP12, ESPL1, WBP11, SSBP4, CNOT11, GFM1, NOS1, SLC38A2, BCL2L11, MYOC, MAGED1, RBM48, GGCX, C2CD3, THBS2, TCF25, HADHA, MSMO1, NUMB, RMND5A, WDR43, SARDH, SGK3, MED15, TAGAP, GKAP1, SPAG8, FAF2, INTS9, CEBPZ, MBNL2, OXNAD1, KRIT1, CLHC1, SKAP2, VCL, SCAF4, MEMO1, SLC22A17, NR3C1, SNX17, ANGEL1, TBKBP1, PARD3, ARMC8, AGBL5, STK10, ARHGAP26, ABL2, P2RX6, LPL, CCAR2, ARHGAP4, HECTD4, CCNB3, ORAI1, CYBRD1, KBTBD4, SF3B2, BATF3, SCYL2, NAV3, KALRN, BCO2, RNPEPL1, POLR3C, HMCN2, AFDN, NT5C3B, FPGS, ZW10, RPS6KL1, PIK3CA, MED4, TRAPPC3, PLXDC2, PREX1, TTC1, DPH6, MIGA1, PAPLN, PLEKHB2, KPNB1, USP39, FAM174A, CCDC90B, MYO9A, AHCYL1, MARK1, TEF, PPAT, SELENOF, UHRF1, ZGRF1, CDKN1B, CARS1, ZNF641, HNRNPC, ANKRD17, AGPAT3, MED1, TMEM37, RALGAPB, HUWE1, CCDC17, FARP1, SEPTIN7, CCDC6, NOL8, PDE4A, IL18BP, CDC14A, EXOC7, FER1L5, CHCHD10, ALDH1L2, GGA1, ACSL1, ARID4A, GON4L, NCKAP1, AKT2, COL6A3, YARS2, PLS1, ANP32B, TMEM192, GOLGA3, ZZZ3, HMGCS1, APMAP, PPID, TTF2, ACADM, CNOT12, TP53INP2, ICA1, GAN, TNNT3, PTP4A3, GTF2H2, FBF1, CC2D1A, PLEKHM2, NAA10, PGM2, WDR35, SEMA3C, ITGB6, JSRP1, PDXK, ANP32A, FAM114A2, ELMO1, ZNF821, ZBP1, UBAP2L, SLC22A16, FAM135A, TSSK3, CD164, MTERF3, COG3, TUBGCP3, LDHA, PAICS, RBL1, USP22, PSMD2, U2SURP, OGDH, CLOCK, SNX4, FERMT3, MAP3K20, UBTF, HSPA9, VAV2, TCTN2, PRRX2, PEX3, PSKH1, SGCG, L3MBTL2, DYRK2, PALM2AKAP2, APAF1, ASTE1, DCSTAMP, PELI2, THADA, METAP1, POGZ, VPS13B, PRPF4, RCN3, DHRS3, USP33, SMARCA4, EPHB1, HIP1R, NCOA6, BCL6, ZC3H14, SZT2, HDAC6, PPP1R12A, PAG1, ITPRID2, FAM168B, ERCC3, KIF5B, DEPDC5, DYSF, VAC14, PRKCI, NCBP1, HIPK3, WAS, PTGDR2, IKZF4, G3BP2, OSBPL7, PHF24, SPTBN1, SMARCD3, NFKBIZ, NPTN, DDX3X, ATAD2, DLG1, SULF1, IQGAP2, AARSD1, IQGAP3, KIFAP3, TBC1D13, N4BP2, PTPRJ, NT5DC1, ADAMTS10, DGCR2, KYAT1, MTMR6, MYCBPAP, EEF1A2, MAP7D1, MTSS1, WDR3, SPG7, SNTB2, ACE, PEAR1, SNIP1, CTNNAL1, JAG1, CDC23, PDK4, NEK9, R3HDM1, ELMO2, FZR1, DPP8, RBKS, NRK, NACC2, KHNYN, RBM33, SERGEF, KRAS, KLHL29, GART, CALCRL, AMBRA1, MCF2L, BDP1, EFNA1, MAP3K14, MFN2, PIDD1, TNS1, KIDINS220, FKBP10, ZMPSTE24, LRPPRC, APLP2, SPTB, EML2, RNF14, PDIA6, ZNF385A, RAMP2, ALDH2, CD46, TDRD7, ZBTB11, TP53BP2, GFRA2, OTUD5, SCIN, HLCS, DYNC2I1, LARS1, NCEH1, ALDH3B1, FBXO45, FCER1G, DBF4, PALLD, DDX55, NCAPD2, GLG1, HYOU1, CEP63, XBP1, SPAG9, DOK5, EIF2AK3, FANCG, ZC3H4, TNRC6B, COLGALT2, TMOD3, HPS3, CLPX, POLA2, ZNF384, FYRD1, TRMT1L, PCYT2, EIF2B4, NT5DC3, CPNE1, SIGLEC10, HEATR5B, CSMD2, PSMD1, EPHB6, MYCBP2, COPS2, HDLBP, REV3L, MFSD1, BOLA1, PICK1, DOCK9, SCUBE2, SELENBP1, MAGI3, POLA1, DBN1, ARFRP1, FBXW7, DNAJB2, PREPL, PCNX1, APPL2, GOT2, STAMBP, PRKDC, PPP1R7, ANP32E, DACH1, AASDH, NOP2, CCDC30, PRPF40A, SNRNP40, KPNA4, TMEM11, RPN2, TMUB2, SPATA7, RALGAPA2, ISYNA1, PAN3, DPYSL3, BSG, TM9SF2, KANSL1L, ASPA, TTF1, TRIM2, PUS3, NUP205, AACS, JUN, HEXB, NSF, SPOUT1, CFLAR, COL5A2, COL8A1, MYOT, ADGRB2, MTREX, PRKG2, CACNB1, ATCAY, CCDC159, HTT, PICALM, SEPTIN6, ATR, PROM1, L2HGDH, TAF4, SDC3, ARSG, CRY1, MBTD1, NOM1, LIAS, SMOX, STXBP3, CEPT1, KIFC3, OCRL, KCNN3, MTHFR, FAM13A, DNAJC13, TPT1, TGM1, KLHDC1, WBP2, LATS1, AKAP11, SLC37A3, VPS35, DKK2, PLCB4, PIP5K1A, PDS5B, IPO7, TMOD2, SASH3, POLR2B, BRD10, FTH1, NRDC, RASGRP3, CHST10, PTPN3, SMARCD2, HIF1A, CFAP20, UBE2O, SNX12, UIMC1, WDR19, PDPR, CRISPLD2, MAPK12, NOL11, EMG1, CLIP1, PCYOX1, CNKSR1, SETDB1, PLS3, SYNE2, SESN3, PRUNE1, RAB5B, ATP8A1, RUFY3, CIRSR, MLX, NFE2L2, RFC5, KCNN2, MKNK2, TMEM184B, DLG2, SYVN1, GRB10, COL4A1, SCP2, RFX1, MKLN1, GPBP1L1, AIFM1, IDH3G, ERGIC2, STX6, CCDC18, ATRN, CDK2AP2, ARFGEF2, GYG1, PCIF1, DOP1A, CENPF, RTN4, NFASC, CFP, MOV10, BTNL9, PARP1, FAM20B, JAK3, DHX34, GREB1, TMEM183A, UBA2, ITGA5, CYFIP1, ACADL, ABCA6, RCOR3, ANAPC4, MTOR, PRPF31, EPB41L5, POLR1B, CRYBG3, ZNF326, RPL13, RNF126, ZNF687, E2F2, SUSD6, PIK3R1, NSMAF, DAGLA, DCAF4, COPA, SLC38A1, XRN2, MCL1, KLHL17, TGDS, DNAJC10, ACAD8, ZMAT5, ACBD3, ATG14, DGKQ, UST, MYSM1, CDK19, FADS1, GTF2H3, TMC6, EPSTI1, GCN1, TAL1, RC3H2, ADAMTSL4, SCARB1, JPH1, ATP13A1, TANC2, MYH7B, ATG4C, RUFY1, PKN1, IL23A, TBC1D9, TMEM132C, TLN1, VPS13C, TTLL5, CBLN4, MPDZ, HSD17B4, FAM13B, ATG4B, DCAF17, RPGRIP1L, CCT2, FREM2, ERBB2, FNDC1, HSDL2, ATF2, FHOD1, POLR3H, MAU2, USP24, RRM2, ITGA7, SLC45A4, ME3, TOB1, STAG2, ATP6V1H, MREG, ABHD4, TTBK2, NEK1, TRIM5, AGFG1, TOP2A, DLAT, PPP2R3A, LRBA, PHYKPL, HYCC1, USP10, CEP89, DNAJC1, DHX37, ARAF, COMMD3, MRPL21, PDE4B, DIMT1, SH2D3C, MTFR1, KYAT3, DNAJC18, YARS1, ZFAT, NAV2, VIRMA, CASC3, SGK1, MSRA, SLC38A6, CABLES2, TBCD, NOL10, RNF4, MED12, SRSF11, CARMIL2, PKP4, SRSF1, PSMC4, SIRT4, FLCN, ITGA2, MAGT1, STAT5B, SMG7, UBR4, NMRK2, CPNE8, ZNF181, MAP3K1, PCNX3, CHD9, FBN3, USF2, ANKRD28, SBF2, CAMKK1, FGD4, MXD1, NIPA2, PSME1, APLP1, ATAD2B, CSE1L, DCAF13, MOB3B, EYA3, TCTN1, EXD3, DCAF8, SLC25A30, ZNF276, GBA1, SLC4A4, ARMC7, FIG4, CHD1, ITGB2, HGS, RAB5C, RNF169, DUSP26, AGAP1, ATF7IP, PPP2R1B, MSANTD3, SMOC2, EML6, KNTC1, PMS1, MYH14, CCDC106, PPP3CC, XDH, TSLIG3A, FAM76A, SPG11, POMT1, HNRNPL, ABCC9, OSBPL8, NBEAL1, EFR3A, ACOT11, ITGA3, RCC2, ANKRD11, SLC7A6, ATP5F1B, COPS3, NOD2, RARS2, PHF20L1, PLXNC1, COL5A1, GUCY1A1, CCNT1, MED14, WASF3, PLEC, UFM1, EPHA3, SLC38A4, RRBP1, NCOA7, GLUD1, RNFT2, ARID1A, CLIP4, YLPM1, MAP3K4, MRAS, SLC26A11, NCSTN, PHYHD1, PER2, SNX27, HNRNPH1, TMEM245, CCDC134, MBD5, KIF13B, NEMF, ELP1, VAPB, SENP1, NOTCH1, PCBP2, TXNRD2, RBM26, CDC16, UBR1, ECHDC2, BAHCC1, PDZK1, FAAP24, RPS6KA6, BCOR, PIP4K2B, ITGB4, DENND4A, RELL2, MRPL16, R3HCC1, SUN2, TMEM131L, ATP6V0A2, CHM, ADGRG6, PSMC2, TCF7, BEST3, AGO3, TRIM54, TNS2, DHX57, ARHGEF10L, EMC1, ANKLE2, SIDT2, ACLY, TNPO2, AMD1, CLCN2, GOLGA2, NAPA, MIA3, HP1BP3, SEC14L2, GALNT12, COPS7A, MINDY2, NUB1, PLSCR4, PPP2R1A, SPDYA, ADAT1, SLC22A5, TRAPPC8, CSDC2, TRAPPC9, NDRG1, AHCTF1, ARHGAP1, JMJD6, DCUN1D2, ATL2, TRIQK, ZCCHC4, ZMYM2, ITGA4, BAIAP2, FRMD3, RASSF5, DDX5, PCYOX1L, ABCB9, EP300, UPF1, DDC, NCAPG2, DDX1, CEP164, NCOA1, NFKB1, TRNAU1AP, IVNS1ABP, POT1, KRABD3, SREK1IP1, SH3BP4, CHERP, EZH1, MED23, IRAK1BP1, SH3D19, LMO7, TMEM94, CSF1R, ITGB5, TNIP1, MDN1, PLEKHG4, BIN3, MET, STON1, MED16, QSER1, MATR3, PRKCE, MTUS1, SLC35D2, MRPL11, RAI1, VPS45, CCDC82, TTLL4, ETFDH, HTATIP2, KDM5B, GPR107, CASD1, ANTXR2, TBC1D17, ADHFE1, FGFR1OP2, NSL1, OTUD4, AKAP8, DOK7, CYFIP2, SPTBN2, MADD, CRTC1, MAPT, ENPP2, FAM234B, ATF7, SNRNP200, TAF2, TICAM2, DPYSL2, MAP4K3, SPEN, DDX27, RARS1, NUSAP1, CHKA, RINT1, AFAP1, RABGAP1, APBB1IP, STK17B, LETM1, NFU1, MARCHF7, IGF2R, PPP2CA, SIPA1, ADCK5, ACACB, B3GALT2, TP63, DLST, GK, TMEM67, FLNA, RTF1

Column: 12864_2021_8065_MOESM2_ESM.xlsx-Sheet_1-Unnamed_2
Caption: Only transcripts with **2**  Additional file 2. Significant Genes DIE.xlsx: Summary of significant genes detected in the differential isoform expression analysis
Genes (156): UBXN6, CCPG1, TYW2, DCK, ZNG1A, NR3C1, ADAMTSL5, RAC1, TRAK1, MYBPH, TRMT13, PRSS23, HSPA1A, ZNF383, PRR32, DNLZ, METRNL, LIG3, CTNNBIP1, ME3, MBD6, CHMP4C, RELN, SYN1, MIDEAS, DDOST, YIPF3, MSC, LDHD, PKP4, ENDOU, WBP11, TRIM59, LAMA3, ZNF326, CSDE1, TMEM17, MAP4, CKB, GTSE1, RASEF, TMTC2, ADAMTS8, SAP18, SUV39H1, PSAP, RCC1, LXN, PMEPA1, RPS9, CSTB, IDH3B, EMCN, MPV17L2, TDRP, NREP, RNF7, ANP32A, FBXL20, DECR1, BAIAP2, BRD10, TRIM13, SIRAL2, ACIN1, PLIN3, HBB, HYAL2, AQP1, RP9, TIMM13, SLC35D1, SVIL, ZNF687, PEG10, POP5, MYH3, ABRAXAS1, DEPTOR, TADA2A, CCM2, LARS2, PHACTR3, FIG4, USP47, TBCD, SLC6A16, TATDN1, TENT4A, CDC23, MYH8, PPP2R1A, XPOT, CHD2, PTPN1, TMEM229B, DIXDC1, SRSF10, TUBB, TRAPPC3, ANXA3, KNTC1, KRAS, HOMER2, CDC37, CRELD1, PREX2, DNAL4, KLF5, ATE1, MRPL54, PIAS2, YTHDF1, MRPL4, FLII, HDGFL3, SUMO3, TMEM39A, B3GALT2, ABAT, ZRANB1, CTNND1, DMAC1, LUC7L3, SND1, ZSWIM9, DBN1, UNC5B, NR2C2AP, MAFA, RTN4, ZNF592, SCN2A, DNAJB14, MX2, DAB2, SPTY2D1, DGCR2, MED15, SLMAP, LSMEM1, ACTN2, GADD45G, RPGRIP1, MYOG, ADD3, SUSD2, CPSF7, LMO7, HERC5, TTLL1, YAE1, SELENBP1, XPA, AK1, SHMT2
